Paper: PMC12019356
Gene lists read by software from the paper's tables and supplementary files (Rummagene). Names were converted to human gene symbols, whatever the organism studied; row order is not kept.

Column: 41598_2025_Article_95771.nxml-Table_4-Latent_variables
Genes (6): ATP5PF, F2, F3, F5, F7, F8
